Source: Rummagene, which extracts columns of genes from supplementary tables. Genes are given as human symbols even where the study used another organism, and not in the table's order.

Genes (1904): AAAS, ABCA2, ABCA5, ABCA6, ABCA7, ABCB6, ABCC5, ABHD14A, ABI3BP, ABLIM1, ABLIM3, ABR, ABTB1, ACAA1, ACACA, ACAD11, ACAD9, ACADM, ACADVL, ACAP1, ACAP3, ACBD6, ACD, ACKR1, ACLY, ACOT8, ACSF2, ACSF3, ACSL3, ACSS2, ACTN2, ACVR2A, ADAM15, ADAM19, ADAMTS1, ADAMTS12, ADAMTS2, ADAMTS9, ADAMTSL4, ADAP1, ADARB1, ADCK1, ADCY5, ADD1, ADGRL2, ADGRL3, ADHFE1, ADNP, ADORA3, ADPRM, AEBP1, AFAP1L2, AFG2B, AGBL5, AGER, AGFG1, AGPAT3, AGRN, AHDC1, AIF1, AIMP1, AK9, AKAP1, AKAP12, AKAP6, AKAP8, AKAP8L, AKT1, ALB, ALCAM, ALDH1A3, ALDH1L1, ALG8, ALKAL2, ALKBH7, ALPK3, ALS2, AMBRA1, AMOTL1, AMPD2, ANAPC2, ANAPC5, ANAPC7, ANGEL1, ANKH, ANKRA2, ANKRD10, ANKRD13A, ANKRD13B, ANKRD13D, ANKRD23, ANKRD37, ANKRD39, ANKS1B, ANO1, ANO8, ANP32E, ANXA6, AOX1, AP1AR, AP2S1, AP3B1, APBB1, APBB2, APEX1, APMAP, APP, APRT, APTX, ARAP1, ARAP3, ARF3, ARFGAP2, ARFGEF1, ARGLU1, ARHGAP10, ARHGAP12, ARHGAP24, ARHGAP45, ARHGAP6, ARHGAP9, ARHGEF10L, ARHGEF11, ARHGEF25, ARHGEF3, ARHGEF40, ARHGEF7, ARHGEF9, ARID1A, ARID2, ARID4B, ARID5A, ARID5B, ARIH1, ARMC7, ARMC9, ARMCX4, ARRDC1, ARRDC2, ARSA, ARTN, ASAP2, ASB1, ASPH, ATAD2B, ATAT1, ATF2, ATF3, ATF7, ATG16L1, ATG4D, ATG7, ATIC, ATL1, ATOH8, ATP10D, ATP11C, ATP13A2, ATP2A2, ATP2B1, ATP2B4, ATP2C1, ATP5MC1, ATP6V0B, ATP6V1C1, ATRN, ATXN1, ATXN7, AUP1, AURKAIP1, AUTS2, AXIN1, B4GALT2, B9D1, BABAM2, BAIAP2L1, BAMBI, BATF3, BAZ1A, BBC3, BBS1, BCAP29, BCAR3, BCAT2, BCCIP, BCKDK, BCL3, BCL6, BCL9L, BCOR, BHLHE41, BICD1, BIN1, BIRC6, BMPR2, BNIP2, BOLA1, BORCS5, BRAP, BRD1, BRD10, BRD8, BRSK2, BSCL2, BUB3, BUD23, C12orf75, C14orf132, C16orf89, C1QA, C1QTNF3, C1QTNF7, C1S, C1orf159, C1orf198, C1orf35, C1orf54, C2orf42, C3orf18, C4orf33, C8orf82, CA9, CAB39L, CABIN1, CABLES1, CABP1, CACNA1C, CACNB1, CAD, CALCOCO1, CALD1, CALHM6, CALM1, CALM3, CALML4, CAMK2D, CAMKK1, CAMSAP1, CAMSAP2, CAMTA2, CAP2, CAPN2, CAPN3, CAPN5, CAPN7, CAPZB, CARD10, CARMIL1, CARNS1, CASC3, CASK, CAST, CASZ1, CAV1, CBLB, CBLL1, CBY1, CCDC102B, CCDC149, CCDC180, CCDC50, CCDC51, CCDC61, CCDC80, CCM2, CCN5, CCND3, CCNG2, CCNH, CCNK, CCNL1, CCR10, CCS, CD14, CD2BP2, CD37, CD44, CD47, CD58, CD72, CD81, CDADC1, CDC16, CDC25B, CDC37L1, CDC42BPA, CDC42EP3, CDC42SE1, CDH11, CDH6, CDIP1, CDK13, CDK18, CDK20, CDK9, CDKN1C, CDS2, CELF2, CELSR2, CENATAC, CENPT, CENPV, CEP170B, CEP295, CEP57, CEP63, CEP70, CEP89, CEPT1, CERS6, CFAP298, CFAP410, CFD, CFL2, CHD1L, CHD6, CHD9, CHERP, CHI3L1, CHI3L2, CHKA, CHMP7, CHN1, CHTOP, CIRBP, CISD3, CKLF, CKMT2, CLASP1, CLDN15, CLDND1, CLDND2, CLEC10A, CLEC2B, CLEC4A, CLINT1, CLK1, CLK4, CLMN, CLN5, CLSTN1, CLYBL, CMIP, CMKLR1, CMTM4, CNIH1, CNNM3, CNOT11, CNOT12, CNOT9, CNR1, CNTN3, CNTNAP1, COASY, COG1, COG5, COL11A1, COL14A1, COL18A1, COL1A1, COL1A2, COL21A1, COL27A1, COL4A6, COL6A1, COL6A3, COMTD1, COPZ1, COPZ2, COQ10A, COQ9, CORO1B, COX14, COX7A1, CPA1, CPB1, CPLANE1, CPNE1, CPSF4, CPSF6, CPZ, CRACR2B, CRBN, CREB3, CREB5, CREBZF, CREM, CRTC1, CRTC2, CRY1, CRY2, CRYAB, CRYZ, CSF1R, CSF3, CST3, CSTF1, CSTF3, CTBS, CTC1, CTDSPL2, CTNNB1, CTNNBIP1, CTNNBL1, CTPS1, CTSF, CTTN, CUX1, CWC15, CWC27, CXCL12, CYB561D2, CYLD, CYP19A1, CYP1A1, CYSTM1, CYTH1, CYTIP, CZIB, DAAM1, DAB2, DAPK1, DAPK3, DARS1, DBN1, DBNDD2, DBP, DCAF1, DCAF5, DCLK1, DCLK2, DCN, DCP1B, DCP2, DCXR, DDAH1, DDIT3, DDR1, DDRGK1, DDX17, DDX24, DDX39A, DDX41, DDX42, DDX46, DDX47, DDX5, DEDD, DEDD2, DENND2B, DENND2D, DGAT1, DGCR8, DGKD, DGKG, DHPS, DHRS1, DHRS11, DHX15, DHX32, DHX58, DIAPH1, DIAPH2, DIDO1, DIMT1, DIPK1B, DIPK2A, DKK3, DLC1, DLG1, DLG3, DLG5, DMAP1, DMD, DMKN, DMTN, DMXL1, DNAJA2, DNAJA4, DNAJB11, DNAJB4, DNAJC4, DNASE1L1, DNM2, DNMT3A, DOP1A, DORIP1, DPM2, DPP7, DPP8, DPYSL2, DRAP1, DRG2, DTNA, DUS3L, DUSP15, DUSP23, DUT, DXO, DYNC1H1, DYNC2H1, DYRK2, DYSF, EBAG9, EBF1, ECH1, ECI2, ECPAS, EDRF1, EEF1AKMT2, EFR3A, EGFL7, EGLN2, EHBP1, EHBP1L1, EHD3, EIF2AK1, EIF2AK4, EIF2B5, EIF2S1, EIF4E3, EIF4G1, EIF6, ELP5, EMC9, EMD, EMILIN1, EML2, EML3, EML4, EMX2, ENG, ENO2, ENPP2, ENTPD5, ENY2, EPAS1, EPB41L1, EPC1, EPC2, EPG5, EPHB6, EPHX2, EPS15L1, EPS8, ERAL1, ERCC2, ERF, ERG, ERI2, ERN1, ESAM, EVA1B, EXOC4, EXOC6, EZR, F8, FAAH, FAAP100, FAIM2, FAM120B, FAM120C, FAM13A, FAM174B, FAM20C, FAM3A, FAM50A, FANCL, FAP, FAS, FASTKD4, FBL, FBLN2, FBXL19, FBXO22, FBXO28, FBXO3, FBXO32, FBXO4, FBXO42, FBXW5, FCSK, FER, FGF13, FGFR1, FGR, FHIP1B, FHOD1, FILIP1, FIP1L1, FKBP10, FKBP2, FLNB, FLOT2, FLRT2, FMC1-LUC7L2, FMNL2, FMNL3, FMR1, FN3K, FOS, FOSB, FOSL2, FOXK2, FOXP2, FPGS, FREM1, FRS2, FRY, FRYL, FSTL1, FXYD1, FYCO1, FZD6, FZR1, GAB2, GABRA4, GADD45B, GALNS, GALNT17, GANC, GAREM1, GART, GAS2L1, GATB, GATM, GBP2, GCFC2, GCHFR, GCN1, GDE1, GDI1, GEM, GET1, GET4, GFER, GFM2, GFPT2, GIMAP5, GLA, GLB1, GLDN, GLI4, GLIPR1, GLRB, GLS, GMDS, GMPR, GMPR2, GNAO1, GNL1, GNPDA2, GOLGB1, GOLM1, GOLT1B, GOPC, GPATCH2, GPATCH4, GPBP1, GPC4, GPR108, GPR146, GPR68, GPRC5B, GRAMD2B, GRB10, GRB14, GRIA3, GRK5, GRTP1, GSE1, GSK3B, GSN, GSTA4, GSTT1, GTF3A, GTPBP2, GUCY1A1, GUK1, GYPC, GYS1, H2AJ, H2AX, HAND2, HAPLN3, HARS2, HAUS4, HAUS7, HCCS, HCFC1, HCFC1R1, HCFC2, HCK, HDAC3, HDAC8, HDAC9, HDGFL3, HDHD2, HDLBP, HECTD2, HECTD3, HECTD4, HELQ, HEMK1, HERC3, HES4, HES6, HEXB, HEY2, HGF, HGS, HIC1, HIPK1, HIPK2, HIPK3, HIRIP3, HLA-DMA, HLA-DMB, HLA-DPB1, HLA-DQB1, HLF, HMCN2, HMG20A, HNMT, HNRNPH3, HNRNPLL, HNRNPM, HOXC9, HOXD8, HR, HSBP1L1, HSD17B4, HSF1, HSPA14, HSPB7, HSPBP1, HSPG2, HTR2A, HTRA3, HUWE1, HYAL2, HYCC1, HYI, ICA1, ICAM3, IDH3B, IDH3G, IER3, IFRD1, IFRD2, IFT27, IGF1, IGFBP3, IGFBP7, IGHMBP2, IGSF9B, IKBKB, IL10RA, IL11RA, IL16, IL17B, IL17D, IL17RC, IL18BP, IL34, IMP4, IMPDH2, INF2, ING3, INO80E, INPP4B, INSIG2, INTS11, INTS3, INTS6L, IP6K2, IPO11, IQCJ-SCHIP1, IQGAP1, IQSEC2, IRF2BP2, ISLR, ISOC2, ITGA1, ITGA5, ITGA6, ITGA7, ITGAE, ITGB1BP2, ITGB2, ITGB3BP, ITGB4, ITGBL1, ITIH1, ITIH3, ITM2B, ITPR1, ITPRID2, IVNS1ABP, IZUMO4, JADE2, JCAD, JTB, JUND, KANSL1L, KANSL2, KAT8, KAZALD1, KCNAB2, KCNMA1, KCTD17, KCTD3, KDM1B, KDM2A, KDM3A, KDM5C, KDM7A, KEAP1, KHNYN, KIF22, KLC2, KLC4, KLF13, KLF2, KLF3, KLF5, KLF6, KLHL18, KLHL29, KMT2A, KMT5B, KPNA1, KRT7, KTN1, L3MBTL3, LAMA4, LAMB1, LANCL2, LARP6, LAS1L, LAT, LCAT, LCN10, LCP2, LDLRAD4, LEMD2, LENG8, LETMD1, LGALS8, LGI4, LGR4, LGR6, LHFPL2, LIMS2, LIN37, LINGO1, LIPA, LIPE, LMBRD1, LMCD1, LMF1, LMNA, LMO3, LONRF1, LONRF3, LOXL1, LPAR1, LPCAT4, LRCH4, LRFN3, LRIF1, LRIG1, LRP1, LRP5, LRP6, LRRC32, LRRK2, LRSAM1, LSP1, LSR, LST1, LTBP3, LTBP4, LTO1, LYNX1, LYPLAL1, LYST, MACROD1, MAEA, MAGOH, MAMDC4, MAN2B1, MAP2, MAP2K7, MAP3K12, MAP3K5, MAP3K8, MAPK12, MAPK13, MAPK7, MAPRE2, MARCHF3, MARCHF5, MARCHF6, MARCHF7, MARF1, MARK1, MAST4, MAU2, MB, MBD2, MBD5, MBNL2, MBOAT2, MBP, MBTPS1, MCEE, MCF2L, MCM3AP, MCM9, MCOLN1, MCRS1, MCUB, MDC1, MDFI, MDH2, MDK, ME1, MECP2, MED10, MED23, MED31, MED7, MEF2C, MEF2D, MEGF8, MEIS1, MEPCE, MERTK, METRN, METTL18, METTL22, MFGE8, MFSD8, MGAT1, MGP, MGRN1, MICALL2, MIDEAS, MIDN, MIEF1, MIF4GD, MIGA2, MINDY3, MKKS, MKLN1, MKNK2, MLLT10, MMP19, MMP2, MMP28, MMRN1, MOB2, MOGS, MON1A, MORC2, MOSMO, MPDZ, MPG, MPP3, MPZ, MRC2, MRPL22, MRPL43, MRPL55, MRTFA, MRTFB, MSC, MSH6, MSL1, MSR1, MTA2, MTARC2, MTCH1, MTERF2, MTMR10, MTMR11, MTMR4, MTOR, MTR, MTSS1, MTURN, MTUS1, MUC1, MX2, MXD4, MXI1, MXRA8, MYBL1, MYCBP2, MYH11, MYL3, MYL4, MYL5, MYL6B, MYO10, MYO18A, MYO1D, MYO1E, MYO5A, MYO9B, MYOF, MYOM2, MYRIP, MZF1, N4BP2L1, N4BP2L2, NAA20, NAA25, NAA30, NAB2, NAF1, NAGA, NAPEPLD, NAV1, NAV2, NBAS, NBEA, NCAM1, NCBP2, NCBP3, NCDN, NCKAP5L, NCSTN, NDFIP2, NDRG1, NDRG4, NDUFAF3, NDUFAF6, NECAB3, NEDD9, NEURL2, NEXN, NFATC3, NFIC, NFKB1, NFKB2, NFKBIA, NFXL1, NGDN, NHERF2, NIBAN2, NID2, NIF3L1, NIN, NIPA2, NIPBL, NIT2, NKIRAS1, NLE1, NLGN1, NLRC5, NLRP1, NMNAT2, NMRK2, NOTCH4, NPAS2, NPC2, NPDC1, NPEPL1, NPM3, NPNT, NPR3, NPRL2, NPTN, NR1H3, NR2C1, NR2C2AP, NR3C2, NR4A2, NR4A3, NRF1, NSD1, NSD3, NSFL1C, NSMAF, NT5C, NT5DC1, NT5DC2, NT5E, NTF3, NTN4, NUDT12, NUDT16L1, NUDT5, NUP85, NXF1, NXPH3, OARD1, OCA2, OCRL, ODR4, OGT, OLFM1, OLFML1, OLFML3, OS9, OSBPL1A, OSBPL5, OSCP1, OSGEPL1, OXA1L, OXLD1, P2RX1, P4HA2, P4HB, P4HTM, PABIR2, PAK3, PALLD, PAM16, PAN3, PARD3, PARP3, PARVG, PATZ1, PAXBP1, PAXX, PCDH1, PCDH10, PCDH7, PCED1A, PCGF2, PCGF5, PCNT, PCNX1, PCOLCE, PCYOX1L, PCYT2, PDE1A, PDE1B, PDE1C, PDE2A, PDE4D, PDE8A, PDE8B, PDIA5, PDK2, PDLIM2, PDLIM3, PDZD2, PDZD4, PDZRN3, PDZRN4, PEA15, PEAR1, PEG10, PELO, PER1, PER3, PEX1, PEX19, PEX5, PFKFB2, PFKFB3, PFKL, PGAP6, PHACTR1, PHACTR2, PHF1, PHF11, PHF14, PHF19, PHF21A, PHF23, PHF8, PHLDB1, PHPT1, PHYHIP, PIANP, PIAS3, PICK1, PIDD1, PIGK, PIGO, PIGQ, PIK3R1, PINK1, PIP4P1, PIP4P2, PIP5K1B, PITPNA, PITPNM2, PITX1, PJA2, PKD2, PKN1, PLA2G2A, PLAA, PLCD1, PLCD4, PLD1, PLEC, PLEKHA1, PLEKHA6, PLEKHG4, PLEKHG5, PLEKHM2, PLPBP, PLS3, PLSCR1, PLSCR4, PLXDC2, PLXNA3, PLXNB3, PMEPA1, PMM1, PMP22, PNP, PNPLA7, POC1B, POFUT2, POGK, POLB, POLG, POLG2, POLR1B, POLR1H, POLR2H, POLR3E, POLR3H, POMC, POMGNT2, POMT2, PON2, POR, POSTN, PPCDC, PPFIA1, PPFIA4, PPFIBP2, PPIG, PPM1A, PPM1M, PPME1, PPP1CB, PPP1R10, PPP1R12A, PPP1R14A, PPP1R16A, PPP1R18, PPP1R1A, PPP1R35, PPP1R3E, PPP1R7, PPP1R8, PPP1R9B, PPP2R2C, PPP2R3C, PPP3CB, PPP4R1, PPP6C, PPP6R1, PPP6R3, PPRC1, PPT2, PRDM2, PRICKLE1, PRICKLE4, PRKACA, PRKACB, PRKAG2, PRKAR1A, PRKAR1B, PRKCH, PRKD2, PRKG1, PRMT6, PRPF31, PRPF39, PRPF8, PRRC2A, PRRC2B, PRRG1, PRUNE2, PSAP, PSMA3, PSMA4, PSMB10, PSMB4, PSMD11, PTGER3, PTHLH, PTK2, PTK2B, PTOV1, PTPA, PTPN3, PTPN6, PTPRB, PTS, PUSL1, PWWP2A, PXMP2, PXN, PYCR1, PYM1, PYROXD2, QDPR, QTGAL, QTRT1, RAB11FIP5, RAB23, RAB24, RAB2A, RAB30, RAB5IF, RAB8A, RABGAP1, RABGAP1L, RABGGTA, RABGGTB, RAI2, RAP1GAP2, RAP1GDS1, RARA, RARB, RASGRF2, RASL11B, RASSF1, RASSF4, RASSF5, RB1, RBBP6, RBCK1, RBM17, RBM24, RBM26, RBM33, RBM42, RBMS3, RBPMS, RBPMS2, RCE1, RCN2, RECK, REEP1, REEP2, RELA, RELT, RER1, REV3L, RFC1, RFNG, RFTN1, RFX2, RGL2, RGN, RGS1, RGS14, RGS19, RGS4, RGS5, RHBDD2, RHBDD3, RHOBTB1, RIC8B, RILP, RIN3, RIPK3, RIPOR2, RIPOR3, RIT1, RNASEH2B, RNASEH2C, RNF103, RNF123, RNF144B, RNF146, RNF149, RNF166, RNF167, RNF217, RNF38, RNF40, RNF41, RNH1, RNPEP, ROBO4, ROM1, RPGR, RPLP2, RPRD2, RPS6KB2, RPTOR, RPUSD1, RRAGD, RRP12, RSAD1, RSF1, RSRC2, RTEL1, RTKN, RTN1, RTN4, RUFY2, RUNX1, RUSC1, RUSF1, RWDD3, RXRA, RYR3, S100A13, S100A16, S100A3, SACS, SAMD1, SAMD4A, SAP18, SAP30L, SARM1, SARS2, SART1, SAT1, SAXO4, SBNO2, SCAF4, SCAMP2, SCAMP3, SCAP, SCAPER, SCARA5, SCARB1, SCFD1, SCG5, SCHIP1, SCML1, SCN4B, SCPEP1, SCRN2, SCYL1, SDC2, SDF4, SDHAF2, SDHAF3, SEC14L2, SEC16A, SEC23IP, SEC24C, SEC61A1, SELENBP1, SELENOO, SELP, SEMA4D, SEMA6A, SENP3, SENP6, SEPTIN1, SEPTIN4, SEPTIN5, SEPTIN6, SERP1, SERPINE2, SERTAD2, SESN1, SESTD1, SETD2, SETDB2, SETX, SF3A1, SF3B2, SFT2D1, SGCD, SGIP1, SH2D3C, SH3BGRL3, SH3BP5L, SH3D19, SH3GLB1, SH3GLB2, SH3PXD2A, SHARPIN, SHFL, SHMT2, SHOC2, SHOX2, SHROOM3, SIDT2, SIGIRR, SIK3, SIKE1, SIL1, SIRT3, SIRT7, SKIC3, SKIC8, SLAMF8, SLC12A9, SLC15A3, SLC15A4, SLC19A1, SLC19A2, SLC1A5, SLC20A1, SLC22A17, SLC22A23, SLC22A5, SLC25A24, SLC25A25, SLC25A40, SLC25A46, SLC27A3, SLC2A4RG, SLC2A9, SLC35A1, SLC35A2, SLC35D2, SLC35F5, SLC38A2, SLC39A10, SLC39A6, SLC39A7, SLC3A2, SLC44A1, SLC45A4, SLC4A2, SLC4A4, SLC4A7, SLC52A2, SLC5A6, SLC66A2, SLC6A6, SLC75A1, SLC7A8, SLCO2A1, SLCO2B1, SLCO4A1, SLIT3, SLTM, SMAD3, SMAD6, SMAP1, SMAP2, SMARCA1, SMARCA2, SMARCB1, SMARCD2, SMARCD3, SMG6, SMG9, SMIM29, SMPD1, SMTN, SNAP25, SNAPC2, SNAPIN, SNRNP25, SNRNP48, SNU13, SNX13, SNX33, SNX8, SORL1, SOX12, SOX5, SP110, SPARC, SPARCL1, SPATA6, SPATA7, SPG11, SPIDR, SPIN3, SPON2, SPSB2, SPSB3, SPTAN1, SPTB, SPTBN1, SQLE, SQOR, SRA1, SREBF1, SREK1, SRF, SRP54, SRSF1, SRSF7, SSH3, ST3GAL4, ST6GAL1, ST6GALNAC6, ST7, STARD13, STAT6, STIMATE, STING1, STK3, STK32C, STK38L, STRN3, STUM, STX1A, STX3, STX4, STX6, STXBP2, SULF1, SUPT5H, SUPT6H, SYBU, SYDE1, SYNGR1, SYNM, SYNPO2, TACC1, TAF10, TAF2, TAMALIN, TANC1, TANK, TARBP2, TBC1D10A, TBC1D10B, TBC1D23, TBCD, TBCE, TBL1X, TBP, TBX15, TBX2, TC2N, TCAP, TCEA2, TCEA3, TCEAL7, TCEAL8, TCF12, TCF25, TDRD3, TEAD1, TEDC1, TELO2, TENT4B, TEPSIN, TESK1, TESK2, TET2, TEX10, TEX261, TFRC, TGFBI, TGFBR2, THAP2, THBS1, THEMIS2, THNSL2, THRA, THYN1, TIAM2, TIFA, TIMM13, TIMMDC1, TIPARP, TJP2, TLE5, TLN1, TLN2, TM6SF1, TMBIM6, TMCC1, TMED1, TMEM106C, TMEM123, TMEM126B, TMEM134, TMEM135, TMEM141, TMEM144, TMEM150A, TMEM165, TMEM18, TMEM184B, TMEM222, TMEM237, TMEM243, TMEM25, TMEM259, TMEM38B, TMEM51, TMEM63A, TMEM80, TMUB1, TMX3, TNC, TNFAIP6, TNFRSF12A, TNFRSF14, TNFSF12, TNFSF13, TNIP1, TNIP2, TNNC2, TNNT3, TNRC6B, TOPORS, TP53BP1, TP53I13, TP53I3, TP53INP1, TPK1, TPM2, TPRG1, TRA2A, TRABD, TRADD, TRAF1, TRAF2, TRAPPC1, TRAPPC11, TRAPPC12, TRAPPC13, TRAPPC14, TRAPPC6B, TRAPPC8, TRDN, TREM1, TRIB2, TRIM27, TRIM29, TRIM33, TRIM35, TRIM36, TRIM47, TRIO, TRIP10, TRIQK, TRNAU1AP, TRO, TRPC4AP, TRPS1, TSC2, TSC22D2, TSC22D3, TSEN34, TSEN54, TSN, TSPAN1, TSPAN12, TSPOAP1, TSPYL2, TSTD1, TSTD2, TTC32, TTC7A, TTC7B, TTLL11, TTYH3, TUBE1, TUT1, TUT7, TXLNA, TXNDC5, TYMP, TYW3, U2SURP, UAP1, UBA7, UBALD2, UBE2D1, UBE2G1, UBE2I, UBE2Q2, UBE3B, UBN2, UBP1, UBR1, UBTF, UBXN1, UCK2, UCKL1, UFSP2, UGP2, ULK1, ULK3, UNC119, UNC13C, UNC45A, UPF1, UPP1, UQCC5, UQCC6, URI1, UROD, USP11, USP2, USP20, USP24, USP36, USP38, USP40, USP46, USP47, USP53, UTRN, VAMP1, VAMP4, VARS2, VASP, VCL, VEGFA, VIPR1, VIT, VMO1, VPS13A, VPS13B, VPS13C, VPS16, VPS26B, VPS33B, VPS39, VPS51, VPS52, VPS8, VPS9D1, VTA1, VWA5A, WAPL, WASF1, WASF3, WDR18, WDR33, WDR41, WDR47, WDR81, WDSUB1, WFDC2, WFDC3, WLS, WNK1, WRAP73, WRN, WSCD1, WWP2, XBP1, XPO1, XPR1, XRCC4, YAE1, YARS1, YIPF1, YJU2B, YPEL5, ZBED8, ZBTB1, ZBTB14, ZBTB16, ZBTB17, ZBTB21, ZBTB47, ZC3H13, ZC3H4, ZDHHC6, ZEB2, ZFAND3, ZFC3H1, ZFP28, ZFYVE19, ZG16B, ZMAT1, ZMAT2, ZMYM2, ZMYND11, ZMYND8, ZNF10, ZNF142, ZNF148, ZNF213, ZNF248, ZNF251, ZNF276, ZNF318, ZNF358, ZNF438, ZNF449, ZNF45, ZNF507, ZNF511, ZNF512, ZNF518B, ZNF569, ZNF577, ZNF579, ZNF580, ZNF664, ZNF691, ZNF704, ZNF740, ZNF76, ZNF775, ZNF800, ZNF84, ZNF862, ZXDC
Column: supp_gr.216721.116_Supplemental_Data_S2.xlsx-Artery_Tibial_IR-TE-SRCAP
Caption: Supplemental Material

Genes (1767): AAGAB, AASDH, ABCA3, ABCA6, ABCA8, ABCB6, ABCB8, ABCC11, ABCC3, ABCG1, ABLIM1, ABLIM3, ABR, ABTB1, ACACA, ACAD11, ACAD8, ACADM, ACADVL, ACAP1, ACBD6, ACD, ACLY, ACOT8, ACP2, ACP5, ACSF2, ACSF3, ACSL1, ACSL5, ACSM3, ACTR8, ACVR1C, ACVR2A, ADAM15, ADAMTS1, ADAMTS12, ADAMTS2, ADAMTS9, ADAMTSL1, ADARB1, ADCY5, ADCY7, ADD3, ADGRB2, ADGRD1, ADGRG1, ADHFE1, ADIRF, ADM, ADNP, ADORA1, ADORA3, AEBP1, AFAP1L2, AGAP1, AGBL5, AGL, AGPAT3, AGPAT4, AGRN, AK5, AKAP1, AKAP12, AKAP13, AKAP8, AKT1, ALAS1, ALB, ALDH18A1, ALDH1L1, ALG6, ALKAL2, ALOX15B, ALS2, AMOTL1, AMPH, ANAPC2, ANAPC4, ANAPC5, ANGPTL1, ANGPTL2, ANGPTL8, ANK3, ANKRD28, ANKRD29, ANKRD37, ANKRD53, ANKRD9, ANKS6, ANO1, ANO2, ANO8, ANXA1, ANXA6, AOX1, AP1B1, AP1M2, AP3B1, AP3D1, APMAP, APRT, ARF3, ARFGAP2, ARFGEF1, ARHGAP12, ARHGAP32, ARHGAP45, ARHGAP8, ARHGEF10L, ARHGEF11, ARHGEF19, ARHGEF25, ARHGEF28, ARHGEF3, ARHGEF40, ARID4B, ARID5A, ARID5B, ARIH1, ARL6IP6, ARMC7, ARV1, ASB1, ASPH, ATF1, ATF3, ATF7, ATG13, ATG16L1, ATOSB, ATP10D, ATP1A1, ATP2A2, ATP2B4, ATP2C2, ATP5F1E, ATP6V0B, ATP6V0E2, ATP6V1C1, ATP6V1E2, ATP6V1H, ATRN, ATXN7L1, AUP1, AVIL, AVPR1A, AVPR2, AXIN1, B4GALNT4, B4GALT2, B4GALT7, BABAM2, BACE2, BAIAP2, BAIAP2L1, BARX2, BBC3, BBOF1, BBS1, BCAR3, BCKDHA, BCL6, BHLHE40, BICD2, BID, BIN1, BIRC3, BLTP2, BMERB1, BMF, BRAP, BRAT1, BRD10, BSCL2, BTBD3, BTG3, BTK, BUB3, BUD23, C14orf180, C14orf93, C18orf21, C18orf32, C1QTNF1, C1QTNF3, C1QTNF7, C1S, C1orf122, C1orf159, C1orf198, C3orf18, C6, C6orf136, C9orf72, CA12, CA4, CAB39L, CABLES1, CACNA1D, CACNB3, CADM1, CADM2, CADM3, CADPS2, CALCRL, CALM3, CALML4, CAMSAP1, CAMSAP2, CAMTA2, CANT1, CAPN13, CAPN5, CAPN7, CAPZB, CASC3, CASK, CASP12, CAV1, CAVIN3, CBFB, CBLB, CBLL1, CBS, CCDC107, CCDC126, CCDC149, CCDC191, CCDC50, CCDC88B, CCHCR1, CCM2, CCN5, CCND3, CCNG2, CCR10, CCSER1, CD163, CD163L1, CD2BP2, CD37, CD44, CD47, CD58, CD7, CD72, CDC16, CDC25B, CDC42BPA, CDC42BPB, CDC42EP3, CDC42EP5, CDH23, CDK16, CDK17, CDK5RAP2, CDK9, CDKN1C, CDKN2A, CDKN2AIP, CDRT4, CDS2, CELF2, CELSR1, CELSR2, CEMIP2, CENPV, CEP192, CEP70, CFAP119, CFAP410, CFAP69, CFAP91, CFD, CFI, CGGBP1, CGN, CHD1L, CHD9, CHI3L1, CHIT1, CHN1, CHRDL2, CHST15, CIDEA, CIMIP2B, CIRBP, CISD3, CKAP2, CLDN1, CLDN15, CLDN7, CLDND2, CLEC16A, CLEC2B, CLIP4, CLK1, CLK4, CLMN, CLN5, CLN6, CLPB, CLSTN1, CLSTN3, CMC1, CMIP, CMTM4, CMYA5, CNIH3, CNKSR1, CNNM3, CNOT12, CNR1, CNST, COASY, COBL, COBLL1, COG1, COG4, COG7, COL14A1, COL18A1, COL1A1, COL1A2, COL27A1, COL3A1, COL6A1, COL6A3, COMMD7, COPZ1, COQ9, COX7A1, CPA1, CPB1, CPNE8, CPSF6, CPVL, CRACR2B, CRBN, CREB3L4, CREB5, CREBRF, CRELD1, CREM, CRIM1, CRISPLD1, CRLF1, CRMP1, CRNKL1, CRTC1, CRY1, CRY2, CRYAB, CST3, CST7, CSTF3, CTBS, CTCF, CTDSPL, CTHRC1, CTIF, CTNNBL1, CTPS1, CTSA, CTSF, CUEDC1, CUL2, CWC15, CXCL12, CYB5D1, CYFIP2, CYLD, CYP19A1, CYP4F22, CYREN, CYSTM1, CYTH1, CYTH4, CYTIP, CZIB, DAAM1, DARS1, DBN1, DBNDD2, DCAF1, DCBLD2, DCK, DCLK1, DCN, DCPH1, DCST2, DCTN1, DDAH1, DDB2, DDR1, DDRGK1, DDX39A, DDX46, DDX47, DDX5, DECR1, DEGS2, DENND1A, DENND1C, DERL1, DERL3, DES, DGAT1, DGAT2, DHPS, DHRS12, DHRS13, DHX15, DHX37, DHX57, DHX58, DIAPH2, DIMT1, DIPK1B, DKK1, DLAT, DLG3, DLG4, DLG5, DMAP1, DMD, DMKN, DMPK, DMRT2, DMXL1, DNAAF5, DNAJA2, DNAJA4, DNAJB11, DNAJB12, DNAJB2, DNASE1L1, DNM2, DNMT1, DNMT3A, DOCK10, DOCK6, DOLPP1, DOP1A, DPP7, DPYSL3, DRAM2, DROSHA, DST, DTX1, DUSP10, DUSP23, DUSP4, DUT, DVL1, DYSF, DZIP1L, EARS2, EBF1, EBF4, EBNA1BP2, ECH1, ECM1, EDEM3, EDNRB, EED, EFCAB13, EFCAB7, EGF, EGFR, EGLN2, EHBP1, ELAC2, ELANE, ELAPOR1, ELMO3, ELMOD2, ELOA, EMC10, EMC9, EMCN, EMD, EMILIN1, EML2, ENKD1, ENTPD2, EPAS1, EPB41L4B, EPB41L5, EPC1, EPC2, EPHA1, EPHB4, EPN3, EPS15, EPS15L1, EPS8L1, EPS8L2, ERC1, ERCC2, ERF, ERLIN1, ERN1, ERP27, ESR1, ESRP1, ESRP2, ETNK1, ETNK2, ETS1, ETV4, ETV5, EVA1A, EVA1B, EVL, EXOC3L1, EXOC6, EXOC7, EXOSC9, EXT2, FAM107B, FAM110A, FAM120B, FAM13A, FAM174C, FAM180A, FAM20A, FAM20C, FAM219B, FAM229A, FAM50B, FANCL, FANK1, FARP1, FASTKD3, FASTKD4, FAT1, FAT2, FBH1, FBLN2, FBN1, FBP1, FBXL16, FBXL19, FBXO22, FBXO3, FBXO32, FBXO38, FBXO42, FBXW5, FCMR, FERMT2, FEZ1, FGF13, FGFR3, FHIP1B, FHIT, FIP1L1, FIZ1, FKBP10, FLI1, FLRT2, FMC1-LUC7L2, FMN1, FMNL1, FMNL3, FMR1, FN3KRP, FOSL2, FOXRED1, FPGS, FRMD4A, FRY, FSAF1, FSTL1, FTSJ1, FUBP1, FXR1, FXYD1, FXYD3, FYN, G6PD, GABPB1, GABRE, GALE, GALK1, GALNT12, GALNT2, GALNT3, GAREM1, GATA2, GATM, GBE1, GBGT1, GBP2, GCHFR, GCLC, GDPD5, GET1, GFAP, GFRA1, GIMAP4, GLDN, GLT8D2, GLYCTK, GMDS, GMEB2, GMIP, GMPR2, GNPDA1, GOLGB1, GORAB, GOSR2, GPAM, GPATCH2L, GPBAR1, GPC3, GPD1, GPR146, GPR68, GPRC5B, GPT, GPT2, GRAMD1C, GRAMD2A, GRAMD4, GRB7, GRHL1, GRK5, GSDME, GSK3B, GSN, GSTA4, GSTT1, GTF3A, GUK1, HACE1, HAND2, HAPLN3, HARS2, HAUS7, HCCS, HCFC1R1, HCFC2, HCLS1, HDAC9, HDHD5, HDLBP, HEBP2, HECTD2, HECTD3, HEMK1, HENMT1, HERC3, HERPUD1, HEXB, HGF, HHATL, HIC1, HIPK1, HIPK3, HIRIP3, HLA-DMA, HLA-DMB, HLA-DOB, HLF, HLTF, HMCES, HMG20B, HNMT, HNRNPH3, HNRNPM, HOOK1, HOXB3, HOXD8, HPN, HPS4, HPSE2, HPX, HR, HRC, HS3ST1, HSD11B2, HSD17B4, HSD17B8, HSDL2, HSF1, HSPA14, HSPA4, HSPB7, HSPBAP1, HTATIP2, HUWE1, HYAL2, HYI, IBTK, ICA1, ICAM2, ICAM3, IFI27L2, IFRD1, IFRD2, IFT140, IFT25, IFT27, IGF1, IGFBP3, IGSF21, IGSF9, IL11RA, IL16, IL17D, IL17RB, IL17RC, IL17RE, IL18BP, IL1R1, IL33R, IL6, IMMP2L, IMP4, IMPA1, INF2, ING1, INO80E, INPP4B, INPP5J, INPP5K, INSIG1, INTS6L, IP6K2, IPO11, IQGAP1, IQGAP2, IRF2BP2, ISLR, ITGA6, ITGA7, ITGAE, ITGB3BP, ITGB6, ITGB8, ITGBL1, ITIH4, ITM2A, ITM2B, ITPA, ITPR1, ITPRID2, IZUMO4, JADE2, JAG2, JCAD, JMJD7, JTB, KANSL1L, KATNA1, KATNIP, KAZALD1, KCNAB1, KCNE1, KCNIP3, KCNMA1, KCTD3, KDM3A, KIAA0040, KIAA0408, KIAA1217, KIF12, KIF21A, KIF22, KIFAP3, KLF13, KLF2, KLF3, KLF6, KLHL18, KLHL29, KLHL36, KLHL42, KLK1, KLK11, KLK5, KLK6, KLK8, KMT5B, KMT5C, KPNA1, KPNA5, KRR1, KRT23, KRT5, KRT7, KRT80, KRTCAP3, KTN1, L3HYPDH, L3MBTL3, LACTB2, LAD1, LAMA3, LAMA4, LAMB1, LAMB3, LARGE2, LARP4B, LARP6, LAS1L, LCN10, LCN2, LDLRAD2, LDLRAD4, LENG8, LGALS3BP, LGR6, LHX6, LIG1, LIMD2, LIPA, LIPE, LMAN2, LMAN2L, LMBRD1, LMF1, LMNA, LMNB1, LMNB2, LMO2, LNX1, LONP1, LONRF1, LOX, LOXL1, LPAR1, LPCAT1, LPCAT4, LRATD1, LRBA, LRIF1, LRIG1, LRP2, LRP5, LRRC17, LRRC32, LRRC45, LRRFIP2, LRRK2, LTBP1, LTBP4, LTO1, LVRN, LYNX1, LYPD6B, LZTFL1, MACROD1, MAGED1, MAGI1, MALT1, MAMLD1, MAN1B1, MAP3K8, MAPK10, MAPK15, MAPK7, MAPKAPK3, MAPRE2, MAPT, MARCHF5, MARCHF6, MARCHF7, MARCO, MARF1, MARK1, MAST4, MAU2, MAX, MB, MBD5, MBNL1, MBOAT2, MBP, MBTPS1, MCF2L, MCM3AP, MCM9, MCMBP, MCTP1, MCU, MDC1, MDK, MECP2, MED16, MED23, MED8, MEF2C, MEF2D, MEIS1, MELTF, MERTK, METTL3, MFGE8, MFSD1, MFSD12, MGAT1, MGP, MIEF1, MINDY3, MIPEP, MITD1, MKKS, MKLN1, MKNK2, MLLT3, MME, MMEL1, MMP19, MMP2, MMP28, MMP7, MNMIP1, MOB2, MON1A, MPDZ, MPP2, MPP3, MPZ, MPZL2, MRAS, MRC2, MROH6, MRPL1, MRPL22, MRPL43, MRPS25, MRPS34, MRTFB, MSC, MSH6, MSR1, MT3, MTA2, MTCH1, MTF2, MTM1, MTMR10, MTMR11, MTR, MTURN, MTUS1, MUC15, MVD, MVP, MX2, MXD4, MXI1, MXRA8, MYB, MYBBP1A, MYBPC1, MYEOV, MYH11, MYH14, MYL3, MYL5, MYL6B, MYO18A, MYO1E, MYO1F, MYO5A, MYO5C, MYO9B, MYOM2, MYZAP, MZF1, N4BP1, N4BP2L2, NAA20, NAA25, NAA30, NAALAD2, NAB2, NAF1, NARS1, NAV1, NCALD, NCBP2, NCEH1, NCF4, NCKAP1L, NCLN, NDC1, NDFIP2, NDUFAF6, NDUFV1, NEBL, NEDD1, NEDD4L, NEDD9, NELFE, NFATC1, NFATC3, NFE2L2, NFIA, NFIC, NFKB1, NFKBIE, NFXL1, NGDN, NHERF1, NHSL3, NID1, NIN, NINJ2, NIPAL3, NLE1, NLRC5, NLRP1, NMT1, NNAT, NOC4L, NOSTRIN, NOTCH4, NOVA1, NPDC1, NPL, NPR2, NPTN, NR2C1, NR3C2, NR4A2, NR4A3, NRG1, NRG2, NRP2, NRXN2, NSD1, NSFL1C, NT5C, NT5E, NTAQ1, NTHL1, NUDT14, NUDT18, NUDT5, NUDT6, NUP214, NXPH3, OARD1, OPA1, ORAI3, OSBPL1A, OSBPL3, OSBPL7, OSCP1, OSGEPL1, OSR2, OXA1L, P3H2, P4HA2, P4HB, P4HTM, PABIR2, PAFAH1B3, PAM16, PARP16, PARP9, PARVG, PATZ1, PAXX, PC, PCDH18, PCED1A, PCGF2, PCGF5, PCK1, PCNX1, PCOLCE, PCTP, PDE1B, PDE2A, PDE4B, PDE5A, PDE8B, PDGFB, PDIA5, PDK2, PDLIM2, PDLIM3, PDS5B, PEG10, PELO, PEMT, PEPD, PER1, PER3, PEX1, PEX19, PFKFB3, PGAP1, PGAP6, PGF, PHF14, PHF19, PHF21A, PHF23, PHF7, PHLDB1, PHPT1, PHYHIP, PICK1, PIGZ, PIK3C2G, PIK3IP1, PIK3R1, PIK3R3, PIM2, PINLYP, PISD, PITPNB, PITPNC1, PIWIL4, PJVK, PKIG, PKP1, PKP3, PLA2G2A, PLAAT5, PLAT, PLAU, PLCB2, PLCB4, PLCD4, PLCH2, PLEC, PLEKHG5, PLEKHM2, PLOD2, PLOD3, PLS3, PLSCR1, PLTP, PLXDC2, PLXNB3, PML, PMM1, PNKD, PNKP, PNMT, PNP, PNPLA2, PNPLA7, POFUT2, POGK, POLA1, POLB, POLD1, POLD3, POLR2H, POLR3E, POMT2, PON3, POPDC2, POR, POSTN, PPARG, PPCDC, PPFIA1, PPFIA3, PPIL1, PPM1A, PPM1G, PPM1M, PPME1, PPP1CB, PPP1R12A, PPP1R14A, PPP1R1B, PPP1R3F, PPP1R7, PPP1R9B, PPP2R1B, PPP2R3C, PPP2R5D, PPP3CB, PPP3CC, PPP5C, PPP6C, PPP6R1, PPP6R2, PPT2, PRDM1, PRDM2, PREB, PRELID3A, PREPL, PREX1, PREX2, PRICKLE1, PRKACB, PRKAG2, PRKAR1A, PRKAR1B, PRPF38B, PRPF39, PRPF40A, PRPF8, PRR14, PRR29, PRRC1, PRRT4, PRSS16, PRSS22, PRSS8, PSAP, PSD, PSMB10, PSMB4, PSMD11, PSME4, PSMF1, PTGER3, PTGFRN, PTHLH, PTK2B, PTPDC1, PTPN3, PTPN4, PTPN6, PTPRB, PTPRE, PTPRG, PTPRN2, PTPRS, PTS, PTTG1IP, PUF60, PWWP2A, PXN, PYM1, QKI, QTGAL, QTRT1, RAB11FIP3, RAB11FIP5, RAB17, RAB25, RAB30, RAB31, RABGAP1L, RABGGTA, RABGGTB, RAC3, RAD51B, RAD51C, RAI2, RALB, RALGAPB, RANBP3, RAPGEF1, RAPGEF5, RAPH1, RARA, RASGRF2, RASIP1, RASSF1, RASSF4, RASSF5, RASSF7, RB1, RBM26, RBM33, RBM42, RBM45, RBPMS, RC3H2, RCAN2, RCC1, RCCD1, RCN2, RDH11, RECK, REEP5, RELA, RELCH, REPS1, RER1, RERE, RESF1, RETREG1, RFC5, RFNG, RGS14, RGS3, RHBDD2, RHBDD3, RILP, RIN2, RIN3, RIOX2, RIT1, RMP64, RNASEH2C, RNF103, RNF111, RNF135, RNF144B, RNF167, RNF19A, RNF214, RNF34, RNF41, RNPEP, ROGDI, RORA, RORC, RPA3, RPGR, RPRD2, RPS6KA1, RPTOR, RRP12, RSF1, RSKR, RTEL1, RTKN, RTN1, RTN2, RTN4, RUFY1, RUNX1, RUNX2, RUSC1, RXRA, S100A13, S100A16, SAP18, SAP30L, SAT1, SATB1, SAXO4, SBF1, SBNO2, SCAF4, SCAMP2, SCARA5, SCARB1, SCARF2, SCHIP1, SCML1, SCNN1A, SCO2, SCPEP1, SCRIB, SCRN2, SCYL1, SDC2, SDCBP2, SDF2, SDF4, SEC23IP, SEC24C, SEC61A1, SEC61A2, SELENBP1, SELP, SEMA4A, SEMA6A, SEMA6D, SENP3, SEPTIN1, SEPTIN11, SEPTIN4, SEPTIN5, SEPTIN6, SERGEF, SERP1, SERPINA1, SERPINA5, SERPINB6, SESN1, SESTD1, SETDB2, SETX, SFRP1, SFRP4, SGCA, SGCE, SGK2, SH3BGR, SH3BGRL3, SH3BP4, SH3D19, SH3GLB1, SHANK2, SHMT2, SHOX2, SHROOM3, SIDT1, SIGIRR, SIGLEC1, SIK3, SIL1, SIPA1, SIRT7, SIX5, SKIC3, SLC12A9, SLC19A1, SLC1A5, SLC20A1, SLC20A2, SLC22A17, SLC22A23, SLC25A25, SLC25A35, SLC25A39, SLC25A46, SLC27A3, SLC27A4, SLC2A4RG, SLC35A2, SLC35C1, SLC36A4, SLC38A10, SLC39A10, SLC39A11, SLC39A7, SLC3A2, SLC43A1, SLC44A1, SLC44A2, SLC44A3, SLC4A2, SLC52A2, SLC5A6, SLC6A6, SLC75A1, SLC7A4, SLC7A8, SLC9A9, SLC9D1, SLIT3, SLK, SMAD6, SMAP1, SMAP2, SMARCD2, SMARCD3, SMG6, SMG9, SMIM29, SMYD3, SNAPC2, SNED1, SNORC, SNRNP25, SNRNP40, SNX10, SNX13, SNX16, SNX8, SOCS2, SORBS2, SORL1, SOX8, SPARC, SPART, SPATA13, SPEF2, SPIDR, SPNS2, SPOCD1, SPOCK2, SPON2, SPP1, SPTAN1, SPTBN1, SPX, SRA1, SRC, SRCAP, SRSF1, SRSF7, SSH1, ST3GAL4, ST6GAL1, ST6GALNAC3, ST6GALNAC6, ST7, STAC3, STAMBP, STARD9, STAT6, STC2, STIM2, STK16, STK17A, STOML1, STRIP1, STX4, STXBP2, SUPT3H, SUSD3, SYCE1L, SYNE2, SYNGR1, SYNM, SYNPO2, SYT8, TAC1, TACC1, TACC2, TAF2, TANC1, TANK, TBC1D10A, TBC1D10B, TBC1D16, TBC1D2, TBC1D23, TBX15, TBX18, TBX2, TBX5, TC2N, TCAP, TCEA2, TCF12, TCF19, TCF4, TCF7L2, TCHP, TCP11L1, TDP1, TEDC1, TESK1, TESK2, TEX10, TEX2, TEX261, TF, TFAP2A, TFAP2B, TFE3, TFG, TFIP11, TFPT, THAP4, THBS4, THEMIS2, THNSL2, THRA, THYN1, TIA1, TIAL1, TIMP1, TJP2, TLN2, TM4SF1, TM4SF18, TM6SF1, TM9SF4, TMBIM6, TMCC1, TMCO4, TMEM100, TMEM123, TMEM126B, TMEM132A, TMEM139, TMEM165, TMEM184A, TMEM184B, TMEM201, TMEM214, TMEM248, TMEM39A, TMEM63A, TMEM79, TMEM8B, TMPRSS13, TMUB1, TMX3, TNFRSF11A, TNFSF12, TNFSF13, TNK1, TNNC2, TNNI2, TNNT3, TNPO2, TNRC6B, TOLLIP, TOP1MT, TOP2B, TOPBP1, TOX3, TP53I13, TP53I3, TP63, TPCN1, TPD52, TPM2, TPPP3, TPR, TPRA1, TRA2A, TRA2B, TRADD, TRAF3, TRAK1, TRAPPC1, TRAPPC12, TRAPPC14, TRAPPC5, TRAPPC6A, TRAPPC8, TRIB2, TRIM17, TRIM25, TRIM27, TRIM29, TRIM32, TRIM47, TRIO, TRIP6, TRO, TRPC4AP, TRPC6, TRPS1, TRPV6, TSC1, TSC2, TSC22D2, TSPAN17, TSPAN5, TSPAN9, TSTD1, TTC39A, TTC6, TTI1, TTYH3, TUBE1, TUT1, TUT7, TWIST1, TXLNA, TXNDC5, TXNIP, TYMP, TYMS, TYW3, U2SURP, UAP1, UBAC1, UBE2A, UBE2G1, UBE2I, UBN1, UBP1, UBR1, UBR4, UBTF, UBXN1, UBXN4, UBXN6, UCHL3, UCK1, UCK2, UGP2, ULK2, UNC45A, UPP1, UQCC5, UROD, USB1, USP15, USP2, USP24, USP25, USP30, USP36, USP45, USP46, USP5, USP53, UTRN, VAMP4, VARS2, VAV3, VCF1, VCL, VILL, VIT, VPS13A, VPS13B, VPS36, VPS39, VPS45, VPS50, VPS8, VSIG4, WASHC5, WDFY2, WDFY3, WDR13, WDR33, WDR4, WDR86, WFDC2, WLS, WNK1, WNK2, WNT3, WRN, WWC3, WWP2, XBP1, XPA, XPO1, XPR1, XRN1, XXYLT1, YAE1, YARS1, YBX2, YIPF1, YPEL5, ZBTB16, ZC3H13, ZCWPW1, ZDHHC13, ZDHHC3, ZEB2, ZFAT, ZFC3H1, ZFPL1, ZFYVE19, ZG16B, ZGLP1, ZHX1, ZHX3, ZMAT1, ZNF185, ZNF232, ZNF274, ZNF275, ZNF318, ZNF385A, ZNF385B, ZNF423, ZNF577, ZNF580, ZNF584, ZNF608, ZNF623, ZNF664, ZNF689, ZNF800, ZNF821, ZNF84, ZNRD2, ZSCAN9, ZUP1, ZZEF1, ZZZ3
Column: supp_gr.216721.116_Supplemental_Data_S2.xlsx-Breast_IR-TE-LSP1
Caption: Supplemental Material

Paper: PMC5668942 (part 2 of 9)
